Gene lists read by software from the paper's tables and supplementary files (Rummagene). Names were converted to human gene symbols, whatever the organism studied; row order is not kept.

Genes (25): INTS1 DMD SYNE2 USH2A UBR4 DNAH1 MUC19 MACF1 MUC16 SYNE1 NBEAL1 ATM DNAH11 MYCBP2 FAT4 RYR3 RYR1 TTN PLEC LRP1 KMT2D OBSCN DNHD1 LRP1B HECTD4
Column: ijms-24-10408.pdf-1-Unnamed_0

Paper: PMC10298855
